Source: Rummagene, which extracts columns of genes from supplementary tables. Genes are given as human symbols even where the study used another organism, and not in the table's order.

Genes (42): C1QA C1QB C1QC C3 C3AR1 CASP1 CD14 CD300A CD74 CMTM7 CSF1R CTSS CYBA FCGR1A FCGR2A HCK HCLS1 HLA-DMB HLA-DRA IFI30 IL10RA ITGB2 LAIR1 LAPTM5 LAT2 LCP1 MS4A6A MS4A7 NCKAP1L PYCARD PYGL RHBDF2 SASH3 SCIN SERPINA1 SIGLEC10 SLA SLC2A5 TLR2 TREM2 TYROBP VSIG4
Column: 41598_2020_79740_MOESM10_ESM.xlsx-Sheet1-AD3_N6_gene
Caption: cluster identified in a recent single-cell RNA-seq study of late-onset human AD34 (Supplementary Table **13**)  Supplementary Table 13

Genes (77): ACSL1 ACTB ADGRG1 AMBRA1 APOE C1QA C1QB C1QC CD14 CD74 CST3 CTSB CYBA DENND3 DPYD EEF1A1 EPB41L3 FTH1 FTL GAPDH GPX1 HCK HCLS1 HIF1A HLA-B HLA-DRA HLA-DRB1 HSP90AA1 HSPA1A LAPTM5 MS4A6A NUMB PDE4B PHC2 PLEKHA7 PSAP RB1 RNF149 RPL10 RPL13 RPL13A RPL19 RPL27A RPL28 RPL31 RPL32 RPL35 RPLP1 RPLP2 RPS11 RPS15 RPS16 RPS19 RPS2 RPS20 RPS24 RPS27A RPS3 RPS6 RPS8 RPS9 SAT1 SH3TC1 SIPA1L1 SLC11A1 SLC2A5 SPP1 SRGN TBC1D14 TMEM163 TMSB10 TMSB4X TPT1 TUBA1B TXNRD1 TYROBP VSIG4
Column: 41598_2020_79740_MOESM10_ESM.xlsx-Sheet1-scRNA-seq_mic1_gene_from_Mathys_et_al_2019
Caption: cluster identified in a recent single-cell RNA-seq study of late-onset human AD34 (Supplementary Table **13**)  Supplementary Table 13

Genes (1296): AAGAB AARSD1 AASDHPPT ABCC12 ABRACL ACOT7 ACOT8 ACP1 ACP2 ACTL6B ACTN2 ACTR10 ACTR3B ADAM11 ADAM23 ADAMTS20 ADAMTS3 ADAMTS8 ADAMTSL1 ADARB1 ADCY1 ADCYAP1 ADGRA1 ADGRB3 ADRA1B ADRA1D ADTRP AGK AHNAK2 AHRR AHSG AK5 AK6 AKAP5 AKAP6 ALAS1 ALDOA ALKBH6 ALOX12B AMACR AMPH AMY2A ANKMY2 ANKRD34A ANKRD34C ANKRD39 ANKRD50 ANKRD55 ANO3 ANXA6 AP1S1 AP2A2 AP2M1 AP2S1 AP3B2 AP3M2 AP4B1 AP4S1 APEH APOO AQP11 AREL1 ARHGAP20 ARHGAP32 ARHGEF9 ARK2C ARL4C ARL4D ARL6 ARMCX5 ARMCX5-GPRASP2 ARPC5L ARPP21 ASAH2B ASMTL ASNS ASPHD1 ASS1 ASTN1 ATCAY ATL1 ATOH7 ATP12A ATP13A2 ATP1A1 ATP1A3 ATP2A2 ATP2B1 ATP2B2 ATP5F1B ATP5F1C ATP5IF1 ATP5MC1 ATP5MC3 ATP5PB ATP6AP1 ATP6V0B ATP6V0D1 ATP6V1A ATP6V1B2 ATP6V1C1 ATP6V1D ATP6V1E1 ATP6V1G2 ATP6V1H ATP8A2 ATRNL1 ATXN10 AZIN1 B3GALNT1 B3GALT2 B4GALT6 B4GAT1 B9D1 BAG4 BAIAP2L2 BASP1 BBS12 BCAS2 BCAT1 BDH1 BDNF BEND5 BEX1 BEX2 BEX4 BEX5 BFSP1 BHLHE22 BICDL2 BMERB1 BMPER BMPR2 BRMS1L BRWD1 BSCL2 BSN BTBD10 BTBD8 BTC BZW2 C11orf87 C12orf43 C17orf58 C1QBP C1QL3 C1QTNF4 C1orf115 C1orf216 C1orf94 C22orf31 C2CD2L C2orf80 C3orf80 C5orf22 C6orf141 C8orf88 CA10 CA11 CA4 CA9 CACNA1B CACNA1E CACNA1G CACNA2D1 CACNA2D3 CACNB2 CACNB4 CACNG3 CADPS CALB1 CALB2 CALHM1 CALML3 CALY CAMK1 CAMK1G CAMK2B CAMK2D CAMK4 CAMKK1 CAMKV CAP2 CARTPT CBLN2 CBLN4 CCDC136 CCDC184 CCDC34 CCK CCKBR CCNA1 CCNH CD200 CD99L2 CDC40 CDH10 CDH12 CDH13 CDH18 CDH22 CDH8 CDH9 CDK20 CDK5 CDK5R1 CDK5R2 CDKL1 CDKN2D CDT1 CELF6 CEP15 CEP41 CES4A CFAP263 CGREF1 CHCHD6 CHCHD7 CHGB CHL1 CHML CHN1 CHP1 CHRFAM7A CHRM1 CHRM3 CHRM4 CIAPIN1 CIRBP CISD1 CITED1 CITED2 CKMT1A CKMT1B CLDN16 CLEC2L CLEC4G CLGN CLIP3 CLSPN CLSTN2 CLSTN3 CLUL1 CLVS1 CMAS CMSS1 CNGB1 CNIH3 CNR1 CNRIP1 CNTN5 CNTNAP2 COG1 COL25A1 COL26A1 COL5A2 COPS3 COPS4 COPS7A COPZ1 CORO1A CORT COX5A COX5B COX6C COXFA4 CPLX1 CPLX3 CPNE4 CPNE5 CRACDL CREG2 CRH CRHBP CRMP1 CRYM CSMD3 CSNK2A1 CTXN3 CUX2 CX3CL1 CYP24A1 CYP26B1 CYP2C8 CYP4X1 CYRIA CYTH2 DAB1 DACH2 DAPK1 DAW1 DCAF16 DCAF4 DCAF6 DCBLD1 DCHS2 DCLK1 DCTN3 DDN DDX10 DDX25 DGKB DGKI DHRS11 DHRS7B DIO2 DIRAS1 DIRAS2 DLD DLG3 DLGAP1 DLGAP2 DLK2 DLX1 DLX6 DMAC1 DMXL2 DNAAF11 DNAH1 DNAH9 DNAJC12 DNAJC30 DNAJC5G DNM1 DNM1L DOC2A DOCK3 DOK6 DOP1A DPP10 DPP6 DRD5 DRGX DRP2 DSG3 DTD1 DUSP2 DUSP4 DUSP6 DYDC2 DYNC1I1 DYNC1LI1 DYNC2LI1 DYNLL1 DYNLT3 EBNA1BP2 EEF1A2 EEF1E1 EEIG2 EFNB3 EFR3B EGR1 EGR3 EGR4 EHD3 EID2 EID2B EIF2B3 EIF3C EIF5A2 ELAPOR1 ELAVL2 ELAVL4 ELFN1 ELMOD1 ELOC ELOVL4 ENC1 ENO2 ENPP5 ENSA ENTPD3 ENTPD6 EOLA2 EPB41L3 EPB41L4B EPCAM EPDR1 EPHA4 EPHA5 EPHX4 ERC2 ERFE ERICH3 ERLEC1 ETV1 EXOC6 EXTL1 F7 FABP3 FAHD1 FAM131A FAM153A FAM162A FAM163A FAM174B FAM216A FAM241B FAM3C FAM78B FAM81A FAR2 FARSB FAXC FBLL1 FBLN7 FBXL2 FBXO34 FBXO40 FBXW7 FFAR1 FFAR4 FGF12 FGF13 FGF9 FHIP1B FHL2 FIBP FKBP1A FKBP1B FLRT3 FNDC5 FOCAD FOSB FPGT-TNNI3K FREM3 FRMPD2 FRMPD4 FSTL5 FUT3 FXYD6 FXYD7 G3BP2 GABARAPL1 GABBR1 GABBR2 GABRA1 GABRA3 GABRA4 GABRA5 GABRA6 GABRB2 GABRB3 GABRD GABRG2 GAD1 GAD2 GALNT17 GALNT18 GALNTL5 GAP43 GARIN5A GARNL3 GDA GDAP1 GDAP1L1 GDPD1 GFPT1 GFRA2 GGCT GHITM GJD2 GLCE GLOD4 GLRA2 GLRA3 GLRB GLRX2 GLS GLS2 GLT1D1 GLT8D2 GNG2 GNG3 GOLGA8A GOLGA8B GOLT1A GOLT1B GOT1 GPCPD1 GPI GPR12 GPR149 GPR158 GPR22 GPR61 GPR83 GPR85 GPR88 GPRASP1 GPRASP2 GPRASP3 GPX3 GRHL1 GRIA1 GRIA2 GRIA3 GRIA4 GRIK1 GRIK2 GRIN2A GRM1 GRM5 GRM7 GRM8 GRP GSKIP GSPT2 GSS GSTA4 GUCA1C GUCY1B1 GULP1 H2BC15 HAPLN1 HAS1 HBB HCN1 HDC HECW1 HENMT1 HERC1 HES4 HMCN2 HMGCLL1 HMGCR HMGCS1 HMGN2 HMOX2 HOOK1 HOPX HPCA HPCAL1 HPCAL4 HPRT1 HPX HS6ST2 HS6ST3 HSPA12A HSPB3 HTR2A HTR2C HTR3B HTR5A HUNK IARS1 ICA1 ICAM5 IFT22 IGF1 IGSF21 IL12RB2 IL1A IL36R IMMT IMP4 INA INPP5F INSM1 IPCEF1 IQGAP3 ITFG1 JAKMIP1 JAZF1 JPT1 KALRN KCNAB1 KCNB2 KCND2 KCNF1 KCNG3 KCNH1 KCNH3 KCNH5 KCNIP4 KCNJ3 KCNJ6 KCNQ2 KCNQ3 KCNQ5 KCNS2 KCNT2 KCNV1 KCTD4 KHDC3L KIAA0513 KIAA1549L KIF12 KIF17 KIF3C KIFAP3 KLC1 KLF8 KLHL14 KLHL35 KLK7 KRABD1 KREMEN2 KRT222 KRT5 KRT83 KYAT3 LAMB1 LAMP5 LANCL2 LANCL3 LARGE1 LASP1NB LBH LCLAT1 LCN15 LDB2 LDHA LGMN LHX6 LIN7A LIN7B LINGO2 LMO4 LMTK2 LNP1 LNX1 LONRF2 LOXHD1 LRFN5 LRPPRC LRRC2 LRRC7 LRRC73 LRRC8B LRRTM1 LRRTM4 LRTM2 LSM4 LY6D LY6H LYPD6B LYRM9 MAD2L1 MAD2L1BP MAEL MAGED1 MAGEE1 MAGEH1 MAGEL2 MAK16 MAL2 MANEAL MAP1LC3A MAP1LC3B2 MAP2K1 MAP2K4 MAP7D2 MAPK10 MAPK9 MAST3 MCAT MCF2 MCHR1 MCHR2 MCTS1 MDH1 MDH2 ME3 MEF2C MEIS3 MEST MET MFSD6 MICU3 MKRN1 MLIP MLLT11 MMD MOAP1 MOB4 MOXD1 MPO MPPED2 MRAP2 MRPL1 MRPL15 MRPL30 MRPL37 MRPS25 MRPS30 MRTO4 MSANTD1 MSH2 MTCL1 MTMR7 MTX2 MYB MYG1 MYH4 MYL7 MYSM1 MYT1L NAA20 NAP1L2 NAP1L3 NAP1L5 NAPA NAPB NAPG NAT16 NAV3 NBEA NCALD NCBP2AS2 NCEH1 NCR3LG1 NDFIP1 NDFIP2 NDN NDRG4 NDST3 NDUFA1 NDUFA5 NDUFA9 NDUFAB1 NDUFAF4 NDUFAF5 NECAB1 NECAP1 NEDD4L NEFL NEFM NEGR1 NEK10 NEK2 NELL1 NELL2 NETO1 NETO2 NEU1 NEUROD1 NEUROD6 NGEF NIPAL2 NIPSNAP1 NIT2 NKIRAS1 NKX6-3 NLK NME1 NME5 NMNAT2 NMU NPAS4 NPPC NPTN NPTX1 NPTX2 NPTXR NPY NPY5R NRBF2 NREP NRG3 NRGN NRIP3 NRN1 NRSN1 NRXN1 NRXN3 NSF NSG1 NSG2 NT5DC3 NTNG1 NUDT10 NUDT11 NUDT2 NUPR2 NWD2 NXPH1 NXPH2 OAT OCA2 OCIAD2 OLA1 OLFM1 OLFM3 OLFM4 OPA1 OPCML OPN3 OPRL1 OR14I1 OR2L13 OR2W3 ORC3 ORC5 OSBPL10 OTOGL OVOL2 OXCT1 OXR1 P2RX2 P2RX5 P2RX6 PABPC1L2A PACSIN1 PAFAH1B1 PAK1 PAK3 PAK6 PANX1 PARM1 PCDH7 PCDH8 PCDHAC2 PCLO PCMT1 PCP4 PCP4L1 PCSK1 PCSK1N PCSK2 PCYOX1L PDCD2 PDE10A PDE1A PDE1B PDGFD PDK3 PDP1 PENK PEX11B PFN2 PGAM1 PGAP1 PGAP4 PGBD5 PGK1 PGM2L1 PGRMC1 PHYHIP PIANP PIN1 PIP5K1B PITHD1 PJA1 PJA2 PKIB PLAAT1 PLCB1 PLCL2 PLD3 PLEKHB2 PLEKHG5 PLK2 PLPPR4 PLPPR5 PLXNC1 PMM1 PNCK PNMA1 PNMA2 PNMA3 PNMA5 PNMA6A PNMA8A PNMA8B PNOC POLR3A POLR3C POLR3K POP4 POP7 PPDPF PPEF1 PPFIA2 PPL PPM1E PPM1H PPME1 PPP1R14C PPP1R2 PPP1R7 PPP2R1A PPP2R2B PPP3CB PPP3R1 PPP4R4 PRC1 PRDM2 PREP PREPL PRKCB PRKCD PRKCE PRKCG PRKCZ PRMT8 PRPH2 PRPS1 PRPS2 PRRG3 PRSS3 PRTN3 PSMA5 PSMB7 PSMC3 PSMD8 PSMG1 PTCD2 PTH2R PTHLH PTK2B PTP4A1 PTPN3 PTPN5 PTPRN PTPRN2 PTPRO PTPRR PTPRT PTS PVALB PWWP3B PYCR3 PYY QPCT R3HDM1 RAB27B RAB36 RAB3A RAB3B RAB3C RAB6B RAB9B RALYL RAN RANBP17 RAP1GDS1 RASAL1 RASGRF1 RASGRF2 RASGRP1 RASL10A RASL11B RBBP8NL RBFOX1 RBFOX2 RBM11 RBM3 RBP4 RCAN2 REEP1 REPS2 RFK RFX6 RFX8 RGS17 RGS4 RGS7 RGS8 RHBDD2 RHCE RHEBL1 RHO RHOV RIIAD1 RIMBP2 RIMKLA RIMS1 RIT2 RNF128 RNF150 RNF175 RNF41 RNFT2 ROBO2 ROGDI ROS1 RPGRIP1L RPH3A RPP40 RPS4Y1 RPS6KA6 RSPO2 RTCA RTKN2 RTN1 RTN3 RUNDC1 RUSF1 RXFP1 RYR2 SAMD12 SATB2 SCAI SCAMP5 SCG2 SCG3 SCG5 SCN2A SCN2B SCN3B SCN8A SCOC SCTR SDR16C5 SEC61A2 SEC61G SEH1L SEMA3E SEMA4F SEMA5B SERPINF1 SERPINI1 SERTM1 SEZ6 SEZ6L SEZ6L2 SFTPA2 SGIP1 SGSM1 SGTB SH2D5 SH3GL2 SH3GL3 SHANK2 SHC3 SHD SHROOM2 SIDT1 SLC10A4 SLC12A5 SLC16A14 SLC16A6 SLC16A8 SLC17A6 SLC17A7 SLC1A1 SLC1A6 SLC22A10 SLC25A11 SLC25A12 SLC25A14 SLC25A26 SLC25A32 SLC25A4 SLC25A40 SLC25A45 SLC26A4 SLC27A2 SLC2A13 SLC30A3 SLC30A9 SLC32A1 SLC35F3 SLC39A10 SLC39A5 SLC3A1 SLC44A5 SLC4A10 SLC4A3 SLC60A1 SLC6A15 SLC6A17 SLC7A14 SLC8A2 SLC8A3 SLC9A6 SLF1 SLIT1 SLIT3 SLITRK3 SLITRK4 SLITRK5 SLN SMAP1 SMIM17 SMIM18 SMIM43 SMKR1 SMPD3 SMYD2 SMYD3 SNAP25 SNAP91 SNCA SNCB SNCG SNRPN SNX10 SORBS2 SORCS1 SORCS3 SOSTDC1 SOWAHB SPATA31C2 SPCS1 SPDEF SPEF1 SPHKAP SPINT2 SPON2 SPRN SPRR2G SPRYD7 SPTBN2 SPTSSB SRD5A1 SRD5A3 SRSF12 SST SSTR1 ST6GAL2 ST6GALNAC5 ST8SIA2 ST8SIA3 ST8SIA5 STAM STAMBPL1 STAR STARD6 STAT4 STMN1 STMN2 STMN4 STRIP2 STS STX1A STX1B STXBP1 STXBP5L STYK1 SUCLA2 SUCNR1 SULT4A1 SUN3 SUSD1 SUSD4 SV2A SV2B SVOP SYCE1 SYN1 SYN2 SYNGR1 SYNGR3 SYNJ1 SYNPR SYP SYT1 SYT13 SYT16 SYT4 SYT5 SYTL5 TAC1 TAC3 TAFA1 TAFA2 TAGLN3 TARBP1 TASP1 TBC1D24 TBC1D26 TBC1D30 TBC1D7 TBC1D9 TCEAL7 TCERG1L TENM3 TESPA1 TFAP2E TGFBR3L THOC3 THY1 TIMM17A TIMM50 TLN2 TM2D2 TM7SF2 TMED3 TMEFF2 TMEM121B TMEM130 TMEM132B TMEM132D TMEM14A TMEM158 TMEM160 TMEM163 TMEM169 TMEM178A TMEM178B TMEM196 TMEM198 TMEM200A TMEM203 TMEM35A TMEM38A TMEM65 TMEM70 TMOD1 TNFRSF18 TNNI3K TOMM20 TPBGL TPI1 TPRG1L TRAF5 TRAPPC13 TRAPPC2L TRAPPC5 TRAPPC6B TRHDE TRIM36 TRIM37 TRIM54 TRMT10C TRNP1 TRUB1 TSPAN13 TSPAN7 TSPYL1 TSPYL5 TSTD1 TTC9 TUBA1B TUBA3C TUBA4A TUBB TUBB2A TUBB3 TUBB4B TUBG1 TUSC3 TXN TXNDC9 TYRP1 UBE2QL1 UBE2T UBQLN1 UCHL1 UCHL5 UNC13A UNC13C UNC5D UNC79 UNC80 UPK2 UQCRC1 UQCRC2 UQCRFS1 UQCRH USP11 USP9Y VDAC1 VGF VIP VLDLR VPS50 VSNL1 VSTM2A VSTM2L VTA1 VWC2 VWC2L WASF1 WDR17 WDR54 WIF1 WNT10B XK XKR4 YJEFN3 YPEL4 YWHAH YWHAZ ZBBX ZCCHC12 ZDHHC23 ZDHHC3 ZFAND2A ZFP69B ZMAT2 ZMAT4 ZNF184 ZNF215 ZNF334 ZNF365 ZNF382 ZNF385B ZNF385D ZNF596 ZNHIT3 ZNRD2 ZRANB3 ZWILCH
Column: 41598_2020_79740_MOESM5_ESM.xlsx-Table_5-Table_5_Genes_down_expressed_AD_vs_normal_in_at_least_two_datasets
Caption: than in the control samples, whereas more than 80% of the genes in modules AD**5**  Supplementary Tables 5, 6

Genes (1610): A2M A2ML1 A4GALT AASDH ABCA1 ABCA6 ABCA8 ABCB1 ABCC2 ABCC4 ABHD4 ABI3BP ACACB ACAD11 ACAN ACKR3 ACP5 ACSBG1 ACSL1 ACSL5 ACSS3 ACTA2 ACTG2 ACTL6A ACTMAP ACVRL1 ADAM33 ADAMTS1 ADAMTS2 ADAMTS9 ADAMTSL3 ADAMTSL5 ADCYAP1R1 ADD3 ADGRA3 ADGRD1 ADGRE1 ADGRG1 ADGRL4 ADH1B ADIPOR2 ADORA2A ADPRH AEBP1 AFAP1L1 AFF1 AGFG2 AGO3 AHNAK AIF1L AIFM3 AJUBA AK4 AKAP19 AKR1C2 AKR1C3 ALDH1L1 ALOX15B ALOX5AP AMER2 AMOT ANG ANGPT1 ANGPT2 ANGPTL4 ANKRD13D ANKRD18A ANKRD36 ANKRD40 ANLN ANO2 ANO6 ANP32B ANPEP ANTXR1 ANTXR2 ANXA1 ANXA2 ANXA3 ANXA5 AOC3 APLN APLNR APOBEC3C APOBR APOC1 APOD APOL1 APOL3 APOL4 APOL6 APOLD1 AQP1 AQP4 AR ARHGAP29 ARHGAP30 ARHGAP31 ARHGAP42 ARHGEF10 ARHGEF26 ARHGEF37 ARHGEF40 ARHGEF5 ARHGEF6 ARL6IP6 ARMC3 ARPC1B ARRDC2 ARSL ASCL1 ATOH8 ATP10A ATP10D ATP11C ATP1A2 ATP1B2 ATP6V0E1 AZGP1 B2M B3GNT8 B4GALT1 BACE2 BAG3 BBOX1 BBX BCAM BCAR3 BCAS1 BCL2 BCL2A1 BCL3 BCL6 BCL6B BDH2 BEND7 BGN BMP2K BMP7 BMPR1A BMPR1B BNC2 BOK BST2 BTBD7 BTG2 BTN3A2 C10orf90 C11orf52 C1QA C1QB C1QC C1QTNF5 C1R C1RL C1S C1orf198 C1orf87 C21orf91 C3 C3AR1 C4A C4B C5AR1 C6orf118 C7 CA2 CAB39L CABP4 CALD1 CAPG CAPN2 CAPS CAPSL CARD10 CARD6 CARD8 CARHSP1 CASC3 CASKIN2 CASP1 CASP12 CASP4 CASP6 CASP7 CASP8 CAT CAV1 CAVIN1 CAVIN2 CBFA2T2 CBS CCDC102A CCDC152 CCDC160 CCDC69 CCDC80 CCDC85C CCDC9B CCL2 CCN2 CCP110 CCR1 CCRL2 CD109 CD14 CD151 CD163 CD180 CD2 CD209 CD22 CD300A CD302 CD33 CD34 CD37 CD3E CD44 CD48 CD52 CD58 CD59 CD7 CD74 CD84 CD93 CD99 CDA CDC14B CDC42BPG CDC42EP1 CDC42EP4 CDC50B CDH1 CDH19 CDH23 CDH5 CDK13 CDK18 CDK19 CDK2 CDK2AP1 CDKN1A CDKN1C CDKN2B CDKN2C CEBPB CEBPD CEP112 CERS1 CES1 CFAP47 CFH CFI CGNL1 CHD1 CHDH CHI3L1 CHI3L2 CHRAC1 CHST11 CHST14 CHST3 CHST6 CIC CLCA4 CLDN10 CLDN11 CLDN15 CLDN18 CLDN5 CLDN7 CLDND1 CLEC10A CLEC14A CLEC17A CLEC1A CLEC2B CLEC4E CLEC5A CLEC7A CLIC1 CLIC2 CLIC4 CLMN CMTM3 CMTM6 CNKSR3 CNTRL COL14A1 COL1A1 COL1A2 COL21A1 COL27A1 COL3A1 COL4A5 COL5A3 COL6A1 COL6A2 COL8A1 COL8A2 COLEC12 COPZ2 CP CPM CPQ CPVL CR1 CRB1 CRB2 CREB3L2 CREBRF CRTAP CRYAB CRYBG3 CSF1 CSF1R CSF3R CSPG4 CSRNP1 CSRP1 CSTA CTDSP1 CTDSP2 CTF1 CTSH CTSS CXCL1 CXCL10 CXCL16 CXCL2 CXCL5 CXCR1 CXCR2 CXCR4 CXCR6 CYBA CYBRD1 CYP1A1 CYP1B1 CYP2J2 CYP39A1 CYP4B1 CYTIP CYTL1 CYYR1 DAAM2 DBI DCN DDAH2 DDIT4 DDIT4L DDR1 DDR2 DDX11 DENND2A DENND2D DENND4C DEPP1 DHH DIAPH3 DICER1 DIO3 DIPK2B DKKL1 DLL1 DLL4 DNAAF3 DOCK1 DOCK2 DOCK5 DOCK6 DOCK8 DOK1 DOK3 DOT1L DPYSL3 DRAM1 DSC2 DSP DTNA DTX3L DUSP1 EBF1 EBLN2 ECE1 ECHDC3 ECM2 ECSCR EDA2R EDN1 EEF1D EEF2K EFHC2 EFHD1 EFNA1 EFNB1 EGFLAM EGFR EHD2 EHF EHMT1 ELF1 ELK3 ELN ELOVL5 ELOVL7 EMCN EMILIN1 EMILIN2 EMP1 EMP2 EMP3 EMX2 ENG ENTPD2 ENTREP1 EPAS1 EPB41 EPCIP EPHA2 EPHB4 EPHX1 EPS8 ERBB3 ERBIN ERMN ESAM ETS1 ETV2 ETV4 EVC EVC2 EVI2A EYA2 EZR F10 F11R F13A1 F2RL3 FA2H FAM107A FAM107B FAM110D FAM111A FAM114A1 FAM167A FAM167B FAM181A FAM181B FAM185A FAM222A FAM89A FANCB FANCC FAT1 FBLN1 FBXL7 FBXO16 FBXO2 FBXW4 FCAR FCER1G FCGR2A FCGR2B FCGR2C FCGR3B FCGRT FCHSD2 FCMR FCRLA FERMT2 FGD4 FGD5 FGF1 FGF2 FGFR2 FGFR3 FGFRL1 FGL2 FGR FHL5 FIBIN FKBP5 FLI1 FLNA FLT1 FLT4 FMNL2 FMO2 FMO5 FN1 FNDC11 FOS FOSL1 FOXC1 FOXC2 FOXD1 FOXD2 FOXD4L1 FOXF1 FOXJ1 FOXL2NB FOXN2 FOXN3 FOXO1 FPR3 FRMD4B FSTL1 FXYD3 FXYD5 FYCO1 FZD7 FZD8 FZD9 G0S2 GAB1 GAB2 GABRG1 GABRR2 GALM GALNT15 GALNT6 GAPT GAREM2 GAS1 GASK1B GATA2 GATM GBP1 GBP2 GBP3 GBP4 GCNT7 GDF11 GDF15 GEM GFAP GHRHR GIMAP2 GIMAP4 GIMAP5 GIMAP6 GIMAP7 GIMAP8 GIPC3 GIPR GJA1 GJA4 GJB6 GJC1 GKAP1 GLI1 GLI2 GLIS3 GLTP GLUL GMNC GMPR GNA12 GNA13 GNB4 GNG11 GNG12 GNGT2 GNRH1 GOLIM4 GPAM GPC4 GPER1 GPNMB GPR141 GPR146 GPR37 GPR37L1 GPR4 GPRC5A GPRC5B GPSM2 GPSM3 GPX8 GRAMD1C GRAMD2B GRAP GRTP1 GSDMD GSN GYG2 GYPC GZMK H2AC18 H2AC6 H2BC5 HAP1 HAPLN2 HAVCR2 HBP1 HCK HCLS1 HDAC1 HEATR5A HEG1 HELZ2 HEPACAM HEPH HERC5 HES6 HEY2 HGF HIC1 HIF3A HIGD1B HILPDA HIP1 HIP1R HIPK1 HIPK2 HK3 HLA-B HLA-C HLA-DMA HLA-DMB HLA-DPA1 HLA-DPB1 HLA-DQA1 HLA-DQB1 HLA-DRA HLA-DRB1 HLA-E HMBOX1 HMG20B HMGN5 HMOX1 HOMER3 HPN HPR HPSE2 HSD11B2 HSD17B7 HSD3B7 HSPA1A HSPA2 HSPA6 HSPB1 HSPB2 HSPB7 HSPB8 HSPG2 HVCN1 HYAL2 ICAM1 ICAM2 ID1 ID3 ID4 IFI16 IFI30 IFIH1 IFIT2 IFITM1 IFITM2 IFITM3 IGDCC4 IGF1R IGF2 IGF2BP2 IGFBP5 IGFBP7 IHO1 IKBKB IKZF1 IKZF2 IL10RA IL13RA1 IL15 IL15RA IL17RB IL18 IL18R1 IL18RAP IL1R1 IL1R2 IL2RG IL32 IL33R IL3RA IL4R IL7R INHBB INMT INO80D INPP5D INPPL1 IP6K3 IQGAP1 IQGAP2 IRAG1 IRAK1 IRAK2 IRAK3 IRF1 IRF2BP2 IRF7 ISG20 ISYNA1 ITGA10 ITGA2 ITGA5 ITGA6 ITGA7 ITGA8 ITGAM ITGAV ITGAX ITGB1 ITGB2 ITGB4 ITGB5 ITGB8 ITIH5 ITPKB ITPR2 ITPR3 ITPRIP ITPRIPL2 ITSN1 JAML JMJD6 JUND KANK1 KANK2 KAT2B KCNE1 KCNE4 KCNJ10 KCNJ16 KCNJ8 KCNN3 KCTD11 KCTD12 KIAA0040 KIAA0930 KIAA1755 KIAA1958 KIF13A KIF13B KIF19 KIF1C KIF26A KIF5A KIF5B KIF6 KLF15 KLF2 KLF3 KLF4 KLF6 KLHL24 KLHL5 KLHL6 KLK6 KRCC1 KRT15 KRT19 KTN1 LAMA5 LAMB2 LAMC1 LAMP2 LAPTM5 LAT2 LATS2 LBX2 LCA5 LCAT LCN10 LCN6 LCP1 LDLRAD3 LDLRAP1 LEAP2 LEF1 LGALS3 LGALS3BP LGALS9 LGR5 LHFPL2 LHPP LIFR LILRA2 LILRA5 LILRA6 LILRB5 LIMK2 LITAF LLGL1 LLGL2 LMNTD1 LPAR1 LPAR4 LPIN1 LPP LRATD2 LRG1 LRIG1 LRP10 LRP2 LRP4 LRP5 LRRC1 LRRC3 LRRC32 LSP1 LSS LTBP1 LTBP3 LTF LUM LY86 LYZ MACF1 MAF MAFF MAGEA12 MAML2 MAN2A1 MAOB MAP3K1 MAP3K20 MAP3K8 MAP4 MAP4K4 MAPKAPK2 MAPRE1 MARCO MARVELD2 MASP1 MAVS MCC MCEMP1 MCF2L2 MCL1 MCM7 MDGA1 MECOM MEGF10 MERTK MEX3A MFAP2 MFAP4 MFHAS1 MFNG MFSD2A MGST1 MICALL1 MICALL2 MID1IP1 MINDY1 MITF MKLN1 MKNK2 MLC1 MLKL MLPH MMP14 MMP2 MMP8 MMRN1 MMRN2 MOB3B MOB3C MOBP MPZL2 MRAS MRGPRF MRPS6 MS4A14 MS4A4A MS4A6A MS4A7 MSI2 MSN MSR1 MSRB3 MSX1 MT1A MT1E MT1F MT1G MT1H MT1M MT1X MT2A MTMR10 MTSS2 MTUS1 MUC1 MXI1 MYBPC1 MYC MYCT1 MYD88 MYH11 MYL12A MYL9 MYO10 MYO1C MYO1F MYO9B MYOF MYORG MYOT MYRF N4BP2L2 NAA16 NACC2 NAGS NAV2 NBEAL2 NBPF10 NCAN NCF2 NCF4 NDE1 NEBL NECAP2 NEDD1 NEDD9 NEK7 NEO1 NES NEXN NFAM1 NFATC1 NFATC2 NFATC4 NFE2 NFIA NFIB NFIC NFKB1 NFKB2 NFKBIA NGB NGFR NHERF2 NHLH2 NHSL1 NIBAN1 NIBAN2 NINJ1 NKD1 NKX2-2 NKX6-1 NLN NLRC5 NOMO3 NOS3 NOTCH1 NOTCH2 NOTCH3 NOTCH4 NPAS3 NPC1 NPC1L1 NPC2 NPL NPNT NPR1 NR2E1 NRAP NSUN6 NTN1 NTN3 NTRK2 NUPR1 NWD1 NXN NXT2 NYNRIN OCLN OGFRL1 OLFML1 OLFML2A OLIG1 OLR1 OR7A5 ORAI2 OSBPL11 OSMR OTOS OTUD7B P2RX7 P2RY14 P2RY2 P2RY6 P2RY8 PABPC4L PADI2 PAIP2B PALD1 PALLD PAPLN PAPSS2 PAQR8 PARD3 PARD3B PARP14 PARP4 PARP9 PARVG PAX6 PBXIP1 PCDH18 PCDHB4 PCDHB7 PCDHB8 PCDHGA4 PCK1 PCOLCE PCSK6 PDGFRB PDK4 PDLIM1 PDLIM4 PDLIM5 PEAR1 PECAM1 PELI2 PERP PFKFB3 PFKP PGCKA1 PGF PGR PHETA2 PHEX PHF19 PHF21B PHGDH PHKA1 PHLPP1 PHYHD1 PIDD1 PIEZO1 PIEZO2 PIK3AP1 PIK3R5 PIP4K2A PIRT PKHD1L1 PKN2 PKN3 PLA1A PLAAT4 PLBD1 PLCB3 PLCE1 PLEC PLEKHA4 PLEKHA7 PLEKHB1 PLEKHH1 PLEKHO2 PLIN1 PLIN2 PLIN3 PLIN4 PLOD2 PLOD3 PLP1 PLP2 PLPP1 PLPP2 PLPP3 PLSCR1 PLSCR4 PLTP PLXDC2 PLXNB1 PLXNB2 PLXNB3 PMAIP1 PMP2 PNISR PNP PNPT1 PODN PODNL1 PODXL POGK POLA1 PON2 POPDC1 POU3F2 PPARA PPBP PPFIA1 PPFIBP2 PPIC PPP1R13L PPP1R18 PPP1R3B PPP1R3D PPP2R1B PRAM1 PRCP PRDM16 PRELP PREX1 PREX2 PRF1 PRICKLE3 PRIMA1 PRKCH PRKD3 PRKG1 PRKX PROB1 PROCR PROK2 PROSER2 PRRG4 PRRX1 PRX PSAT1 PSD2 PSMB8 PSMB9 PSMG4 PSTPIP1 PTAFR PTAR1 PTBP1 PTCH1 PTCHD1 PTP4A2 PTPN13 PTPRC PTPRZ1 PTTG1IP PXDC1 PXN PYCARD PYGM QDPR QKI RAB13 RAB20 RAB27A RAB29 RAB31 RAB42 RAB9A RAC2 RAI14 RALGDS RAMP1 RAMP3 RANBP3L RAP1A RAPGEF3 RASAL3 RASEF RASGRP3 RASL12 RASSF2 RASSF8 RASSF9 RBM17 RBM47 RBMS2 RBPMS RBPMS2 RCC1 RDH10 REEP3 RELA RELL1 REST RFTN2 RFX2 RFX4 RGCC RGMA RGR RGS1 RGS9BP RHBDF1 RHBDF2 RHOBTB3 RHOC RHOD RHOG RHOJ RHOQ RHOU RHPN2 RIN2 RIN3 RIPK4 RIPOR3 RNASE2 RNASE4 RNASE6 RND2 RNF130 RNF135 RNF182 RNF19A RNPC3 RO60 ROBO4 ROM1 RPS6KA1 RRAD RRAS RREB1 RSPO3 RTKN RUNX3 RXRA S100A10 S100A11 S100A12 S100A2 S100A3 S100A4 S100A6 S100A8 S100A9 S1PR1 S1PR3 S1PR4 SACK1G SAFB2 SALL1 SALL3 SAMD4A SAMHD1 SAMSN1 SASH1 SASH3 SCAF11 SCARA3 SCD SCIN SCRIB SDC2 SDC4 SEC14L1 SELENOP SELL SELPLG SEMA3F SERPINA1 SERPINA3 SERPINA5 SERPINB6 SERPINE1 SERPING1 SERPINH1 SERTAD3 SFN SFRP1 SFRP2 SFT2D2 SFXN5 SGK1 SH2D3A SH3BP2 SH3BP4 SH3PXD2B SHE SHISA3 SHKBP1 SHROOM1 SHROOM4 SIGLEC1 SIGLEC10 SIGLEC8 SINHCAF SIPA1 SIX1 SIX2 SIX3 SIX5 SLA SLAMF6 SLC12A4 SLC12A7 SLC14A1 SLC15A2 SLC16A12 SLC16A9 SLC17A9 SLC18B1 SLC19A3 SLC1A3 SLC1A5 SLC22A2 SLC25A18 SLC25A43 SLC25A48 SLC26A2 SLC2A1 SLC2A10 SLC2A4 SLC38A2 SLC39A11 SLC39A12 SLC43A3 SLC44A1 SLC44A3 SLC45A3 SLC47A2 SLC4A11 SLC4A2 SLC51B SLC52A3 SLC5A11 SLC5A3 SLC6A12 SLC6A13 SLC6A9 SLC7A1 SLC7A11 SLC7A2 SLC7A5 SLC7A7 SLCO1A2 SLCO2B1 SLCO4A1 SLFN11 SLFN12 SLPI SMAD1 SMAD5 SMAD6 SMAGP SMIM3 SMN1 SMO SMOC1 SMOX SMTN SNAP23 SNX31 SNX33 SOCS3 SORBS1 SORBS3 SOWAHC SOX10 SOX13 SOX2 SOX21 SOX5 SOX8 SOX9 SP100 SPAAR SPACDR SPARC SPATA13 SPHK1 SPN SPON1 SPP1 SPR SPTLC3 SRARP SRGAP1 SRGN SRPX SRPX2 SRRM2 SSC5D SSPN ST18 ST6GALNAC2 ST6GALNAC3 STAB1 STARD8 STAT3 STEAP3 STH STK17B STOM STON1 STON2 STOX1 STX11 SUN2 SWAP70 SYDE1 SYK SYNC SYNE2 SYNE3 SYNGR2 SYNM SYTL4 SZRD1 TAB2 TAGLN2 TAL1 TAP1 TBL1X TBX15 TBX18 TBX3 TBX6 TBXA2R TBXAS1 TCEA3 TCF12 TCF7L1 TCF7L2 TCIRG1 TCN2 TCP11L2 TEAD1 TEAD2 TEAD3 TEAD4 TENT5A TEP1 TES TFAP2C TFCP2L1 TFDP2 TFEB TFPI2 TGFB1 TGFB1I1 TGFB2 TGFB3 TGFBI TGFBR2 TGFBR3 TGIF2 TGM2 THBD THBS2 THSD1 TIE1 TIFA TIMELESS TIMP1 TIMP3 TINAGL1 TJAP1 TJP1 TJP2 TLCD2 TLN1 TLR2 TLR4 TLR5 TLR7 TLR8 TM4SF1 TM4SF18 TMC6 TMC8 TMCC3 TMCO4 TMEM102 TMEM119 TMEM123 TMEM170A TMEM176A TMEM176B TMEM204 TMEM47 TMEM98 TMPRSS3 TMPRSS5 TMSB15A TMT1A TMT1B TMX1 TNC TNFAIP3 TNFAIP6 TNFAIP8 TNFRSF10A TNFRSF10B TNFRSF10C TNFRSF10D TNFRSF11B TNFRSF12A TNFRSF1A TNFRSF1B TNFSF14 TNFSF8 TNIP2 TNNI2 TNPO1 TNS1 TNS2 TNS3 TNXB TOB1 TOB2 TOR4A TP53BP2 TP53INP1 TPD52L1 TRA2A TRAF3IP2 TRAPPC10 TRDN TREM2 TRIL TRIM21 TRIM38 TRIM47 TRIM5 TRIM56 TRIM8 TRIOBP TRIP10 TRIP6 TRPM3 TRPS1 TSLP TSPAN11 TSPAN6 TSPAN8 TSPO TTYH2 TUBAL3 TUBB6 TULP3 TXNDC2 TXNIP TYROBP UBD UBXN2A UGT8 UHRF1 UNC5B UNG USP53 USP54 UVSSA VAMP8 VANGL2 VASP VAV3 VCAM1 VCAN VEGFC VENTX VEZF1 VIM VNN1 VNN2 VSIG4 VSIR VWF WASF2 WASHC4 WDR11 WDR38 WDR49 WDR76 WEE1 WFIKKN2 WFS1 WHRN WLS WWC3 WWTR1 XAF1 YAP1 YBX1 YBX3 YES1 ZBED6 ZBTB16 ZBTB20 ZBTB42 ZC3H12A ZC3H12C ZC3HAV1 ZCCHC24 ZDHHC2 ZFHX3 ZFP36 ZFP36L1 ZFP36L2 ZHX2 ZHX3 ZIC1 ZIC2 ZIC3 ZIC4 ZMYND15 ZNF217 ZNF366 ZNF385A ZNF395 ZNF423 ZNF652 ZNF704 ZNRF3
Column: 41598_2020_79740_MOESM5_ESM.xlsx-Table_6-Table_6_Genes_up_expressed_AD_vs_normal_in_at_least_two_datasets
Caption: than in the control samples, whereas more than 80% of the genes in modules AD**5**  Supplementary Tables 5, 6

Genes (55): AAMP AP2S1 BAG4 C18orf21 CCNH CCT7 CLASP2 CMAS COPS3 COPS7A COX7C DMXL2 DYNC1I2 DYNLT3 FAM216A GPI GRSF1 GSK3B IMMT LETMD1 LMBRD2 LTN1 MAP2K1 MRPS18C MTMR9 NCDN ORC4 PFKM PJA2 PPIA PPM1L PPP2CA PRDX2 PRMT5 PSMA5 PSMD14 PSMG1 RFX1 RNF41 SCAMP1 SLC25A32 SLC35A5 SRP54 SSBP1 STK32C STYK1 SUCLA2 SYNJ1 TM9SF2 TMEM161B TOMM22 TSFM TTC33 TUBA1B UBR1
Column: 41598_2020_79740_MOESM9_ESM.xlsx-BCL6_target_genes_in_N1-PEF1
Caption: promoter regions of 238 genes in AD1 and 685 genes in N1 (Supplementary Table **12**)  Supplementary Table 12

Genes (236): AARS1 ABI2 ACOT7 ACSL3 ACTR2 ACTR3B ACVR1B AFG3L2 ALS2 ANK2 AP2M1 AP3M2 AP3S1 APBA1 ARF3 ARL8B ARPC3 ASNS ATAD1 ATL1 ATP2B1 ATP6AP1 ATP6V0A1 ATP6V0D1 ATP6V1A ATP6V1B2 ATP6V1G2 ATP8A2 ATR ATRX BAG4 BBS7 BECN1 BLOC1S2 BMPR2 BSN CACNB2 CACYBP CADPS2 CALM1 CAMK4 CAMKK1 CCT4 CCT6A CCT7 CCT8 CDH13 CDK17 CDK20 CDK5 CDK5R1 CDK7 CHRM1 CHRM3 CLCN3 CLCN4 CLSTN1 CLTC CNIH3 COPS4 CPLX2 CSNK2A1 DDX1 DDX25 DDX41 DHX30 DMXL2 DNAJA3 DNAJC5 DNAJC6 DNM1L DNM3 DYNC1LI1 DYRK1A EHD2 EIF4A2 ENC1 EPB41L1 EPB41L3 EPHA4 EPHA5 ETNK1 EXOC8 FAM20B FARSA FARSB FLNA FLRT3 FZD3 GABARAPL1 GAD1 GET3 GFM1 GLRX GNL3 GOPC GOT1 GPI GPM6A GRM7 GSK3B GSPT2 GSS HK1 HSPA13 HSPA4L HSPA9 IARS1 ICA1 IDH3G IP6K1 ITPR1 KIF21A KIF3A KIFAP3 KLC1 KRAS MADD MAP1S MAP2K1 MAPK1 MAST3 MKKS MOB4 MYH10 NAPA NAPB NARS1 NAV3 NDEL1 NEGR1 NKIRAS1 NLK NME1 NOLC1 NPTN NRXN1 OLA1 OPA1 ORC4 ORC5 PAFAH1B1 PAIP2 PAK1 PAK4 PANK1 PANK3 PAPSS1 PDE1A PDS5B PFKM PGK1 PI4KA PIK3CB PIP4K2C PKM PLCB1 PLK2 PPIP5K2 PPP2CA PPP3CB PPP5C PPT1 PRKAR1B PRKAR2B PRKCE PRKCZ PSEN2 PSMC2 PSMC6 PTK2B RAB13 RAB18 RAB1A RAB22A RAB39B RAB3A RAB3C RAB40C RAB6A RAN RAP2A RAPGEF2 RFK RGS2 RHEB RHOT1 RNF6 RPH3A RPS6KC1 RRAGA RRAGB RTCA RTN3 RTN4 SCAMP1 SCAMP5 SCN2A SEZ6L2 SLC12A5 SLC12A7 SLC9A6 SNCA SOD1 SPOCK1 STAU2 STK24 STMN3 STX7 STXBP1 STYK1 SUCLA2 SUMO1 SV2B SYDE1 SYNJ1 SYT4 TBK1 TRIM23 TUBA1B TUBA4A TUBB3 UBE2Q1 UHMK1 VAMP1 VDAC1 VDAC2 VDAC3 VPS35 WDR7 XRCC6 YARS1 YME1L1 YWHAG YWHAH ZFYVE27
Column: 41598_2020_79740_MOESM9_ESM.xlsx-STAT3_target_genes_in_AD1-STAT3_target_genes_predicted_by_CHIP-seq_overlap_with_genes_in_AD_M1
Caption: promoter regions of 238 genes in AD1 and 685 genes in N1 (Supplementary Table **12**)  Supplementary Table 12

Genes (683): AAMP AASDHPPT ABCE1 ABRACL ACOT7 ACP1 ACSL3 ACTR10 ACTR1B ACTR3 ACTR3B ADAM23 ADO ADSS2 AFG3L2 AKAP11 ALDOA ALS2 AMN1 ANKMY2 ANKRD13C ANKRD46 AP1M1 AP1S2 AP2M1 AP2S1 AP3M2 AP5M1 APLP2 APOO ARAP1 ARCN1 ARF4 ARHGEF1 ARK2N ARL8B ARMCX5 ARPC3 ARPC5L ASH2L ATAD1 ATF2 ATL1 ATP6AP1 ATP6V0D1 ATP6V1A ATP6V1B2 ATP6V1C1 ATP6V1D ATP6V1E1 ATP6V1G2 ATP8A2 ATP9A ATRN ATXN7L3B AUH AVL9 AZIN1 B3GALNT1 B4GALT5 B4GALT6 BABAM1 BAG4 BCAP29 BCAS2 BDP1 BECN1 BEND6 BLOC1S2 BLTP3B BMPR2 BTBD1 BTBD10 BTF3L4 BTRC C18orf21 C1orf216 C2CD2L C2CD5 C6orf120 CAB39 CACYBP CADPS2 CALM1 CAMK2D CAMK4 CAMSAP2 CAND1 CAPRIN1 CBLN2 CCDC6 CCNC CCND2 CCNH CCT4 CCT5 CCT6A CCT7 CCT8 CDC123 CDC37L1 CDH13 CDK17 CDK5 CDKN1B CEP57 CFLAR CHM CHMP2B CHMP5 CHN1 CHP1 CHRM3 CIAO1 CISD2 CKAP5 CLASP2 CLASRP CLCN3 CLCN4 CLSTN1 CLTC CNRIP1 COPS2 COPS3 COPS4 COPS5 COPS7A COPS8 COX14 COX5A COX6C COX7B COX7C COXFA4 CRBN CREG2 CRYM CSNK2A1 CSTF2T CUL1 CUL2 CXXC1 CYCS CYRIA DCAF6 DCK DCTN2 DCTN3 DCTN4 DCUN1D4 DDX1 DDX25 DGKB DHX30 DLAT DMXL2 DNAJB14 DNAJB9 DNAJC10 DNAJC19 DNAJC5 DNAJC6 DNM1L DR1 DSTN DYNC1I2 DYNC1LI1 DYNC2LI1 DYNLT3 EBAG9 ECHDC1 EEF1E1 EEIG2 EHBP1 EID1 EID2 EID2B EIF1B EIF4A2 EIF5A2 EIF6 EMC4 ENC1 ENTPD4 ENTPD6 EPDR1 EPHA4 EPHA5 ERLEC1 ERP29 EXOC1 EXOC8 EXTL2 FAM131A FAM20B FAM216A FAM220A FAM3C FARSB FBXO28 FEM1B FH FIBP FOXJ3 FOXK2 FUNDC1 G3BP2 GABARAPL1 GAD1 GCC2 GET1 GET3 GHITM GLCCI1 GLMN GLO1 GLOD4 GMPS GNAI1 GNAI2 GNG2 GNL1 GNL3 GNPDA2 GOLT1B GOT1 GPI GPRASP3 GRM7 GRSF1 GSK3B GSKIP GSPT2 GSTA4 GTF2B GTF2H1 H2AZ1 HACE1 HARS1 HCCS HEATR5B HINT1 HLTF HMGCLL1 HMOX2 HOOK1 HPRT1 HSPA13 HSPA4L HSPA8 HSPH1 IARS1 IARS2 IDH3A IDH3B IFT57 IMMT IMP3 INSIG2 IPO7 IRGQ ISCA1 ISCU ITPR1 JAZF1 JKAMP KGD4 KIAA0513 KIFAP3 KLC1 KLHL7 KPNA4 KRAS KRT222 LAMTOR3 LANCL1 LETMD1 LGALSL LMBRD2 LMO4 LNX1 LRP11 LRRC40 LRRC47 LSM11 LTN1 LYRM1 LZTFL1 MAD2L1 MAD2L1BP MADD MAGED1 MAP2K1 MAP4K3 MAP9 MAPK1 MAST3 MAT2B MATR3 MBNL2 MBTPS2 MCFD2 MCM4 MDH1 MDH2 MDP1 MEAF6 MEF2A METAP1 MKKS MKRN1 MMADHC MOB3A MOB4 MOCS2 MORF4L2 MPC2 MRPL3 MRPL35 MRPS18C MRPS27 MRPS33 MRPS35 MSH2 MTA3 MTDH MTMR2 MTMR6 MTMR9 MTX2 MYCBP2 NAA20 NAA30 NAA50 NAP1L2 NAPB NAPG NARS1 NCEH1 NCKAP1 NCOA7 NDEL1 NDFIP1 NDFIP2 NDST3 NDUFA12 NDUFA5 NDUFAB1 NDUFAF4 NDUFAF5 NDUFB6 NDUFC2 NECAB1 NECAP1 NEDD8 NEGR1 NFU1 NGLY1 NGRN NHP2 NIF3L1 NIT2 NKIRAS1 NLK NME1 NME5 NPTN NRAS NRBF2 NRCAM NUDT21 OAT OLA1 OLFM3 OPA1 ORC4 OXR1 PAFAH1B1 PAIP1 PAIP2 PAK1 PAK4 PANK1 PARP2 PCNP PDCD10 PDE4D PDHB PDHX PDP1 PDS5B PEF1 PEX11B PFKM PGAM1 PGAP4 PGK1 PGM2L1 PHTF1 PI4KA PID1 PIGK PIK3CB PIK3R1 PIM2 PIP4K2C PITHD1 PJA2 PKM PLD3 PLEKHB2 PLK2 PLXNC1 PNMA1 POP7 PPIA PPIL1 PPIP5K2 PPM1L PPME1 PPP1R12A PPP1R13L PPP1R3F PPP1R7 PPP2CA PPP3CB PRDX2 PRDX5 PREP PREPL PRKAR1B PRKAR2B PRKCE PRMT5 PRPF6 PRPS1 PRR14 PSMA5 PSMB6 PSMB7 PSMC2 PSMC6 PSMD10 PSMD14 PSMD3 PSMD8 PSMG1 PTP4A1 PTS QPCT RAB18 RAB1A RAB22A RAB3C RAB3GAP1 RAB5A RAB6A RABGAP1L RAD23B RAE1 RALB RAN RANBP6 RAP1GDS1 RAPGEF2 RAPGEF3 RAPGEF5 RAPH1 RARS1 RASA1 RBCK1 RBFOX2 RBM18 RCAN2 REEP5 REPS2 RFK RFX1 RGS4 RHOT1 RLIM RNF11 RNF41 RNF6 RNGTT RNMT RNPEPL1 RPA2 RPA3 RPAP3 RPL26L1 RPRD1A RPS6KC1 RRAGA RSL24D1 RTCB RTN1 RTN3 RTN4 RTN4IP1 RWDD2A SAE1 SC5D SCAI SCAMP1 SCAMP5 SCG2 SCN2A SCYL2 SDHB SDR16C5 SEC61G SEH1L SEL1L SERINC1 SERINC3 SERPINI1 SGTB SKIC8 SKP1 SLC11A2 SLC12A5 SLC12A9 SLC25A12 SLC25A14 SLC25A3 SLC25A32 SLC25A4 SLC25A40 SLC25A46 SLC27A1 SLC27A4 SLC2A13 SLC30A9 SLC35A5 SLC35F3 SLC39A10 SLC6A15 SLC9A6 SLU7 SMIM12 SMIM13 SMYD3 SNCA SNX10 SNX2 SNX3 SNX30 SOD1 SOX13 SPIN1 SPINT2 SRP54 SRP68 SSBP1 SSX2IP STAM STAMBPL1 STAU2 STK32C STX12 STXBP1 STXBP5 STYK1 SUB1 SUCLA2 SUMO1 SV2B SYDE1 SYNJ1 SYNPR SYT11 SYT4 SZRD1 TADA1 TBC1D7 TBC1D9 TBCC TBK1 TCEAL1 TCEAL8 TCERG1 TCF3 TDP2 TERF2IP TESPA1 THOC7 THYN1 TIMM17A TM2D2 TM9SF2 TMEM106B TMEM126B TMEM130 TMEM135 TMEM14A TMEM161B TMEM17 TMEM33 TMEM65 TMEM70 TMX3 TMX4 TOLLIP TOMM20 TOMM22 TOMM5 TOPBP1 TOR1A TPBG TRAPPC11 TRAPPC13 TRAPPC6B TRIM23 TRIM37 TRUB1 TRUB2 TSFM TSN TSNAX TSPAN13 TSPAN5 TSPYL1 TSPYL4 TTBK2 TTC33 TTLL1 TUBA1B TUBA4A TUBB TUBB3 TUBB4B TYK2 UBA3 UBE2D3 UBE2K UBE2N UBE2T UBE2V2 UBE3C UBFD1 UBP1 UBQLN1 UBR1 UBXN2B UGCG UGP2 UQCC4 UQCRC2 UQCRH UROD USP11 USP14 USP33 VCPIP1 VDAC1 VDAC2 VIP VPS26B VPS29 VPS35 VPS41 VSNL1 VTA1 WASL WDR47 WDR7 XPR1 XRCC6 YARS1 YEATS4 YME1L1 YPEL5 YTHDC2 YWHAG YWHAH YWHAQ ZBTB11 ZFAND1 ZNF25 ZNF711 ZYG11B
Column: 41598_2020_79740_MOESM9_ESM.xlsx-STAT3_target_genes_in_N1-GOPC
Caption: promoter regions of 238 genes in AD1 and 685 genes in N1 (Supplementary Table **12**)  Supplementary Table 12

Paper: PMC7801680 (part 1 of 3)
